Source: Rummagene, which extracts columns of genes from supplementary tables. Genes are given as human symbols even where the study used another organism, and not in the table's order.

Genes (18): CCL2, CCR2, CLDN1, CLDN2, CLDN3, CLDN4, CLDN5, CLDN8, HPRT1, IL1B, IL6, NFKB1, OCLN, TJP1, TLR2, TLR4, TNF, VCAM1
Column: nutrients-10-00748.nxml--Gene
Caption: cDNA Reverse Transcription kit (Applied Biosystems, Grand Island, NY, USA). Primers for the genes (**Table 2**)  Primer listTight JunctionCLDN1CLDN2CLDN3CLDN4CLDN5CLDN8OCLNTJP1InflammationCCL2CCR2IL1BIL6TLR2TLR4TNFVCAM1NFKB1HousekeepingHPRT

Paper: PMC6024548
